Paper: PMC5513257
Source: Rummagene, which extracts columns of genes from supplementary tables. Genes are given as human symbols even where the study used another organism, and not in the table's order.

Column: ECE3-6-7475-s004.xlsx-ew_outlier_table_csv-External_gene_name
Caption: Click here for additional data file
Genes (39): TLK1, FOXA2, GJA1, CYCS, RPS6KA2, SPG7, COL4A1, PRPF6, MAD2L1, CDKN1A, KCTD1, THBS2, SEMA5A, GRXCR1, AKIRIN2, MAP10, LY86, SLC6A4, SEMA5B, ABLIM2, CTNNA2, RIPOR2, MRPL42, MTA3, SPPL3, CCDC102B, GAN, RAG1, SPRY1, RND3, TRIB2, B3GALNT2, TECRL, FNDC1, LRIG1, ANKFN1, SERINC1, LRRC34, CMSS1

Column: ECE3-6-7475-s005.xlsx-hw_outlier_table_csv-External_gene_name
Caption: Click here for additional data file
Genes (21): ADRA2C, FBXO15, TLE3, GAN, PLEKHB2, USP6NL, DLG3, AHI1, ACVR1, TMTC3, AKIRIN2, ADCY2, CDKN1A, PROX1, THBS2, PHF14, MERTK, SEMA5B, DISC1, TLK1, PLCB4
